Source: Rummagene, which extracts columns of genes from supplementary tables. Genes are given as human symbols even where the study used another organism, and not in the table's order.

Genes (19): MKNK1 GRM8 CCR6 SDK2 SEMA3E FOXN3 SLC7A2 PRORP GLT1D1 GRB10 SLC16A7 JAKMIP1 NRXN1 GRIK1 SPTBN1 ATP2C2 PRKCE PRSS35 CHRNA2
Column: tpj201534a.nxml--Gene_symbol
Caption: at least nominally significant in the replication cohort; the replicated SNPs are shown in **Table 2**  Replicated SNP associations from GWAS of zileuton responsePRSS35GLT1D1SDK2PRKCENRXN1SLC7A2CCR6SLC16A7GRB10MKNK1SPTBN1MRPP3JAKMIP1ATP2C2SEMA3EGRIK1GRM8CHRNA2FOXN3

Paper: PMC4668236
